Paper: PMC7969794
Source: Rummagene, which extracts columns of genes from supplementary tables. Genes are given as human symbols even where the study used another organism, and not in the table's order.

Column: fmolb-08-567730.nxml--Id
Caption: by adjusted Cox regression analysis and nine apoptosis-related genes were finally identified (Figure 3C; **Table 1**)  Nine prognostic hub apoptosis-related genes identified by adjusted Cox regression analysisSLC27A2TNFAIP2IFI44CSF2IL4MDKDOCK8WNT5AAPP
Genes (9): MDK, WNT5A, IL4, DOCK8, IFI44, TNFAIP2, SLC27A2, APP, CSF2
